Paper: PMC11959159
Source: Rummagene, which extracts columns of genes from supplementary tables. Genes are given as human symbols even where the study used another organism, and not in the table's order.

Column: CAM4-14-e70786.nxml-TABLE_1-Sirtuins
Genes (7): SIRT6 SIRT1 SIRT3 SIRT4 SIRT7 SIRT2 SIRT5
